Paper: PMC9388029
Source: Rummagene, which extracts columns of genes from supplementary tables. Genes are given as human symbols even where the study used another organism, and not in the table's order.

Column: medi-101-e30123-s002.xlsx-S2_significant_splicing_events-GeneID; medi-101-e30123-s002.xlsx-S2_significant_splicing_events-geneSymbol
Genes (13): CD151, DEAF1, ENOSF1, GATD1, KANK1, LRRC56, MED16, PNPLA2, PTPRD, RASSF7, SH3YL1, TSPAN4, UHRF2

Column: medi-101-e30123-s001.xlsx-sig_AS-GeneID; medi-101-e30123-s001.xlsx-sig_AS-geneSymbol
Genes (34): ACP1, AP2A2, BRD10, CD151, CHID1, CRACR2B, DEAF1, DUSP22, ENOSF1, ERMP1, EXOC2, GATD1, HRAS, IRF7, KANK1, LMNTD2, MED16, MIER2, PHRF1, PNPLA2, PSMD13, PTBP1, PTDSS2, PTPRD, R3HDM4, RIC1, RIC8A, RNH1, SH3YL1, SIGIRR, THOC1, TSPAN4, TYMS, YES1
